Paper: PMC1557673
Source: Rummagene, which extracts columns of genes from supplementary tables. Genes are given as human symbols even where the study used another organism, and not in the table's order.

Column: 1471-2164-7-159.nxml--Gene
Caption: murine TRP channels were purchased from PE Applied Biosystems (Table 2) or TIBMOLBIOL (Table **3**)  Sets of real-time RT-PCR primers and probes for detection of TRP ion channel transcriptsTRPC3TRPC4TRPV1TRPV5TRPM2TRPM3TRPM4TRPM6
Genes (8): TRPM2 TRPM3 TRPC4 TRPM6 TRPC3 TRPV5 TRPV1 TRPM4
